Paper: PMC4284150
Gene lists read by software from the paper's tables and supplementary files (Rummagene). Names were converted to human gene symbols, whatever the organism studied; row order is not kept.

Column: v1.xml-Table_2-GeneSymbol
Genes (9): ARHGEF7, CCND2, DCAF7, MDFIC, NSD3, OSBPL8, SMARCA4, THBS1, TMEM50B
